Paper: PMC7844308
Source: Rummagene, which extracts columns of genes from supplementary tables. Genes are given as human symbols even where the study used another organism, and not in the table's order.

Column: Table_1.DOCX-0-Gene
Caption: involved in photosynthesis pathways (e.g., antenna proteins) were significantly downregulated when H2O2 was supplemented (**Supplementary Figures 1**)  Click here for additional data file
Genes (5): EMD, HK1, MYBL1, ANXA13, AGL
